Paper: PMC2854655
Source: Rummagene, which extracts columns of genes from supplementary tables. Genes are given as human symbols even where the study used another organism, and not in the table's order.

Column: v1.xml-Table_1-Gene_symbol
Genes (31): KLRB1, CLCN4, ATP6V1B1, PLCD1, IFNGR2, ZMYND8, FLRT1, CYP4F2, CTSB, EPDR1, PTPN12, CYP3A43, PRSS23, ADAMTS8, TAGAP, KLKB1, PTPN3, ARHGAP4, LGR6, PPP2R3A, CYB5R1, LCAT, PRKRA, FKBP8, ALDH5A1, MTHFS, SLC6A8, EHMT1, PPP2R2C, TRPM2, ABCA12
